Paper: PMC11947877
Gene lists read by software from the paper's tables and supplementary files (Rummagene). Names were converted to human gene symbols, whatever the organism studied; row order is not kept.

Column: 101982.nxml-Table_2-Gene
Genes (18): SOX2, ARG1, BCOR, EPHA6, GDF3, WASHC5, PAX6, STRA6, GLI2, MAB21L2, MITF, PORCN, SMOC1, WNT7B, COL4A1, OTX2, RAX, BMP4

Column: 101982.nxml-Table_3-Gene
Genes (61): STRA6, VSX2, SMARCA4, SOX3, ANOS1, KMT2A, ARHGAP6, TUBA1A, COL4A1, EFTUD2, CTNNB1, CRYBA4, HMGB3, ALX1, WNT7B, DIS3L2, BMP4, FBXO11, CAPN15, PRR12, GDF6, SALL1, CRYGC, YAP1, SIX6, EPHA2, TENM3, OCLN, PITX3, PORCN, FNBP4, HCCS, SMG8, NDP, PAX6, GJA3, BCOR, PXDN, MFRP, PQBP1, ABCB6, FOXC1, CRYAA, OTX2, SOX2, RBP4, MAB21L2, XPA, RARB, SALL4, FOXE3, NHS, GNAL, MAF, CNKSR1, IPO13, MAB21L1, CRYBB1, FAT1, SMCHD1, GJA8
